Paper: PMC5653930
Source: Rummagene, which extracts columns of genes from supplementary tables. Genes are given as human symbols even where the study used another organism, and not in the table's order.

Column: CJP2-3-268-s006.docx-0-Unnamed_0
Caption: Table S3. Antibodies and dilutions for immunoblot assay  Click here for additional data file
Genes (13): CD274 STAT6 MLH1 STAT1 VIM CDX2 STAT2 CDH1 MSH6 GAPDH MSH2 STAT3 PMS2

Column: CJP2-3-268-s004.docx-0-
Caption: Table S1. Antibodies and conditions for immunohistochemistry  Click here for additional data file
Genes (10): ALCAM MSH6 PMS2 MLH1 CDX2 CD4 CD8A CD274 MSH2 FOXP3
